Paper: PMC5454950
Source: Rummagene, which extracts columns of genes from supplementary tables. Genes are given as human symbols even where the study used another organism, and not in the table's order.

Column: ijms-18-01038.nxml--Cluster_of_Differentiation
Caption: layer was extracted and analyzed using real-time PCR. The genes analyzed are described in **Table 3**  In order to characterize the stemness properties of cells within fat, the mRNA from each layer was extracted and analyzed by real-time PCRSOX2WNT3AENDCD44FUT4COLL1CTNNB1hbEGFKRTLGMMP2VIM
Genes (10): CD14 CD34 CD44 ITGB1 KIT NT5E PECAM1 PROM1 PTPRC THY1

Column: ijms-18-01038.nxml--Gene
Genes (9): CD44 CTNNB1 ENG FUT4 MMP2 SEMA3A SOX2 VIM WNT3A
